Paper: PMC4681702
Gene lists read by software from the paper's tables and supplementary files (Rummagene). Names were converted to human gene symbols, whatever the organism studied; row order is not kept.

Column: v1.xml-Table_1-Gene_ID
Genes (74): SERPINB12, RYR3, UPP1, RIPOR2, MZB1, KLHDC8A, MAP7D2, SNCAIP, SLC1A1, LYPD6, PRR9, NSG1, LCE2D, FLG2, CCL19, HPGD, PLAT, ZNF385B, FNDC1, SELL, CXCL6, TNIP3, ASB5, AMY2A, SELE, KRT222, CHI3L2, SLC28A3, XDH, EAF2, IL7R, SBSPON, STK32A, OLFM4, BBOX1, SOD2, SPP1, PPTC7, ADAMTSL3, NAP1L3, SPRR2F, ASPRV1, TENT5C, NDRG4, IL19, FABP3, JCHAIN, AGR3, MST1R, TNFAIP6, HS3ST3B1, BCL2A1, IL18, SAA1, CDKN2A, SOSTDC1, IRF4, IGLL1, LAMB4, POU2AF1, HLA-DOB, CPA4, LCE1A, CYTIP, LGALS4, SEC16B, CXCL14, PTN, ILK, SERPINA12, KCNA3, C3, AADACL2, IGF2BP2

Column: v1.xml-Table_2-Gene
Genes (125): OAZ1, IFIT2, AIRE, TAGAP, NCAM1, ITGA6, C1S, PSMD7, CD82, ADA, STING1, CXCR4, CD44, ZAP70, CD86, IFNAR2, NOD2, IL2RG, IFNB1, CLEC4E, IL22, LY96, IL1B, CYBB, NFATC1, LTBR, CD14, TLR4, LEF1, LTB4R, CLU, ICAM3, TNFAIP6, TNFRSF17, SMAD5, CD46, CIITA, GFI1, SYK, ITGB1, PDCD2, SPP1, IL1RN, IL7, IL17F, TRAF3, ICOS, IL5, CD53, PDCD1LG2, SH2D1A, IL1R2, STAT4, HFE, PDGFB, PPBP, MS4A1, CXCL11, ITGB2, C7, TGFB1, CD2, PTAFR, TP53, IKBKB, IL16, ICAM1, CD48, CXCL13, CTLA4, CD9, CCR5, TYK2, ETS1, CASP10, CTSC, SKI, CCL19, CAMP, IL1A, CCL20, PRDM1, EEF1G, G6PD, ICAM2, LCP2, IRF4, CD27, IL18, TNFSF15, MME, CD164, BATF, IL4R, IKZF1, SELL, IRF1, RUNX1, CCL3, CD81, PTK2, MASP2, CSF1, PTPN22, RELA, CCL5, C1QA, PSMB5, STAT2, DEFB4A, SELE, KLRD1, CCL8, NFKB1, CSF2RB, NFIL3, IL6, CSF3R, TNFSF13B, TLR2, TNFSF10, MAPKAPK2, SOCS1, IRF5, TNFSF11

Column: v1.xml-Table_3-Gene_ID
Genes (6): SAA1, CXCR4, PSMB5, IL1A, IL17F, IL22

Column: v1.xml-Table_4-Gene_ID
Genes (66): LEF1, IL6, TLR4, CD27, C1S, IRF1, STING1, LY96, CYBB, C1QA, CLEC4E, CD2, IRF8, TAGAP, BTK, ARHGDIB, MS4A1, KLRD1, JAK2, GFI1, ITGA6, STAT2, CCL5, CXCR4, SELL, C5, ICOS, CD83, CCR7, CSF1R, BCL3, IL12B, NCAM1, IFITM1, CXCL13, SPP1, PDCD1LG2, SMAD5, IKZF1, STAT4, CXCR3, IL16, CTLA4, IL7, IFNAR2, TNFSF13B, ENTPD1, IL2RG, CCL19, PSMB5, PTPN22, SERPING1, CD36, MAPKAPK2, EEF1G, CD53, BATF, TNFRSF17, IFI35, ICAM2, CD44, SELE, CD74, CXCL10, TNFSF8, LCP2

Column: v1.xml-Table_4-Gene_ID_1
Genes (40): TGFBR2, IL1RN, CTSG, FCER1A, FYN, TGFBR1, PDCD2, IL11RA, SMAD3, IL2RA, BCL3, CD82, MAP4K4, KIT, PSMB5, CXCL12, IL2, IL7, UBE2L3, IL1A, IRAK1, OAZ1, DEFB4A, PSMB10, CXCL11, IL1R1, CDKN1A, NFKBIZ, IL1B, IFNL3, IRF4, TLR7, B2M, CD58, PSMD7, FCGRT, ICAM3, TNFRSF1B, RORC, TBP
